Source: Rummagene, which extracts columns of genes from supplementary tables. Genes are given as human symbols even where the study used another organism, and not in the table's order.

Genes (12): KAT2A, PKM, FEN1, ALDH1A1, PPARG, MAPK1, ADRB2, OPRK1, IDH1, TP53, VDR, GBA1
Column: v1.xml-Table_4-target

Paper: PMC8243409
